Paper: PMC12220708
Source: Rummagene, which extracts columns of genes from supplementary tables. Genes are given as human symbols even where the study used another organism, and not in the table's order.

Column: NRR-21-421.nxml-Table_1-Target
Genes (5): ARF1, BRD4, PKM, LRRC15, FGF2
